Gene lists read by software from the paper's tables and supplementary files (Rummagene). Names were converted to human gene symbols, whatever the organism studied; row order is not kept.

Genes (10): IL1A, CXCL8, CCL20, JUN, NFKBIA, TNF, FOS, IL1B, IL6, TNFAIP3
Column: 13287_2026_5187_MOESM6_ESM.docx-0-Supplementary_Table_S6_Differential_expression_of_key_inflammatory-related_genes_in_decidual_organoids_following_rhG-CSF_treatment

Genes (548): KLF4, ZNF397, TGFB2, ARHGAP40, PGS1, BLVRB, SHROOM4, PRSS2, BMP6, LYPD3, GCH1, ZNF564, ZNF624, GYPE, FRMD3, STX11, OSBPL6, CECR2, C2CD5, BBC3, PNMT, UNC93A, FUT9, NPTX2, UPP1, SIGLEC15, C4BPA, GADD45A, TWF2, C1orf21, PER1, MAP2K2, HSD17B2, PDK3, RBM12B, SLC35F3, SPATA2, NLGN4X, PHGDH, BEST1, FUT1, SERTAD1, OTUD1, C11orf96, PMAIP1, SERTAD3, CD69, COQ10B, GALNT12, EGR2, CLDN5, TERT, TICAM1, SLC6A3, LOXL1, PDK4, SUSD6, SESN2, FGF19, MXD1, ZNF92, CCNL1, IER2, DNASE1, PLEKHD1, GABARAPL1, DDR2, B3GLCT, ZNF627, CDSN, FEZ1, CMKLR2, TESK1, PRSS1, EDEM2, PRSS22, BCAT1, ASNS, MTHFD2, PRRG4, RNF39, SGIP1, ZFP82, TMEM132C, CXCL2, CLCF1, SLC39A10, NFKBIB, G0S2, ADD3, ABI2, AREG, RASL10B, H4C14, RND1, MAP1LC3B, IL20RB, TRIB1, C8B, DAP, TNRC6B, MCL1, IL17RD, PLOD3, SLC40A1, IL33R, FAM81A, MOCOS, ITGA4, PIM3, ZNF813, AARS1, SRXN1, VPS13C, SLC1A3, ZFAND5, TP53INP2, GADD45B, CXCL8, MAP2, NHS, POT1, SURF4, NR4A3, ZAP70, GARIN4, PIP4K2A, FBN2, CCL20, ZNF443, PTGS2, ADM2, NINJ1, MYBPC1, SQSTM1, FAM217A, SLC6A9, CYP1B1, SELENOS, SLC5A3, PFKFB4, KLHL21, HBEGF, SULT1E1, BCL7B, CPT1A, BICD1, C17orf107, CEP68, NT5E, EDF1, CEBPG, ZNF69, SLC3A2, TGM7, ZNF772, ALDH1L2, JUNB, ZFP30, FOS, BHLHE40, LRRTM1, ZSCAN12, VAV3, KCNK13, SH2B3, ZNF845, PCGF1, RFXANK, ARNT2, JUN, VSIR, XPOT, TCIM, IER3, ARF1, NELL2, IL15RA, RASL11A, TRIB3, SFT2D2, OSGIN1, LSMEM2, BTG2, ECE1, NFKBIA, ZNF117, MAFK, ARSK, ARHGEF28, CALCOCO2, TM6SF1, SESN3, ARPC1B, KLHL13, SH3BGR, WIPI1, GARS1, TNFAIP3, IFRD1, TUBB2A, ZNF761, ZNF730, SLC7A5, PBX4, MRE11, MIDN, STX2, AFF2, ZNF141, ZNF680, SACK1E, ZNF675, SPOCK1, GRK3, GDF15, INSYN1, NIBAN1, ST6GALNAC5, CHAC1, ABCA12, IDH1, ATF3, ZNF607, SARS1, CEBPB, DDTL, RASD1, DPY19L2, TRIM59, CARS1, SCNN1A, ZNF776, RHBDL1, SLC1A4, ASB15, NQO1, ZNF395, SLC60A2, SLFN13, FMNL2, TMEM140, UNC119B, DYNC1I1, MOXD1, OPRK1, FLVCR1, MAFF, SACK1A, IKZF2, INHBE, MTCL1, NMNAT2, SLC38A10, CLGN, PIGA, ZNF709, DMBT1, NKIRAS2, BARD1, PAPLN, MEIS1, FRYL, ATOH8, BUD31, MYADM, CH25H, GAS7, TMEM170B, LRRC8C, MAPKAPK2, NKRF, NCKAP5, ADGRG1, SPRY2, MUC6, MARS1, CDC42EP1, SULT1A4, TDO2, HAX1, SMIM24, H2AC18, TCAF1, ABCA7, DLX6, SIL1, GSS, CACNG4, MTERF1, PYCR1, SALL4, ZNF107, STK32A, SLC2A12, ITPRIP, BIK, PSEN2, SKP2, CYP27A1, MIDEAS, NFIL3, GGT5, TRAF4, SLC1A5, S100P, TUBA4A, UBC, ZNF493, NHLRC3, ZNF43, ZNF518A, MAN2B2, KLHL15, NPAT, PYGM, LTK, RHOB, SLC27A3, TNFRSF9, ZFP36, SLC46A2, DUOXA1, WDR13, TNFRSF10B, PSPH, PNRC1, PIGN, ZNF286A, KIF21B, ZBED3, CBX4, NUP43, CXCL3, SH2D1B, CSRNP1, TNF, DUSP8, NR4A2, ATG101, SPIN4, DDIT4, ATP2B2, FAM13A, LGR4, ETV1, AGPAT5, LSM11, GNAT1, KLF10, RANBP6, GOT1, SHMT2, IFT80, INTS3, GOLGA8Q, GMPPA, RGCC, MFSD8, EGR4, KBTBD7, ZNF445, EIF4EBP1, HOXB9, NAA40, RNF19B, LHFPL4, RAB39B, IL1A, NR2C1, SERPINA3, PVR, IL12A, DENND11, PCK2, PLAGL2, IRS2, SLC52A3, FUT3, ENPP4, GATA6, FOXA2, CTSE, SCN4A, NPR1, KDM6B, CREB3L1, SWI5, ROS1, ZNF253, TSPYL2, SIRT2, EFCAB3, PDE8B, SERPINB8, DMGDH, BAALC, KRT10, FAM43A, YPEL5, CD302, PRR5, MFSD12, SCUBE2, CSRNP2, ZNF704, TIMM44, TET1, PGAP1, DHRS9, SCNN1B, STK40, FOSL2, RCAN1, CTHRC1, DDIT3, DUSP5, ARPC5L, GPS2, CEBPD, GTF3C4, RUNX3, MDN1, ECI1, NUDT21, CDKN1A, IL6, MILR1, NOCT, LAMP3, MKNK2, ZNF649, OSER1, EID3, ZNF513, RIMKLA, PROSER2, SCAI, DUSP2, ZFP36L1, LGR5, MOV10L1, BOC, ACVR2B, UNC5B, MBNL3, ARID5A, FAM111A, IL1B, RNF41, PLK3, SLC16A12, ATF4, ITPKA, JDP2, CCND2, FOXD1, KIT, SCML2, SLC25A25, RESF1, TVP23C, RNPEPL1, ZNF718, WSCD1, YARS1, FSD2, ARC, MSANTD2, TSC22D3, SEMA3D, ZKSCAN4, ZBTB26, ALG10, FAM124B, SULT1C4, GPR87, ZC3HAV1L, NR4A1, ROGDI, EPHA7, SEC11C, GPT2, IL17C, WARS1, ZNF234, FLAD1, SERINC5, PER2, MEF2D, MUC2, ZC3H12A, ZNF681, TREM1, KLHDC7B, CTH, EIF1, EGR1, GVQW3, FOSL1, ZNF480, ZNF572, HERPUD1, ULBP1, CRTC2, CCDC14, COXFA4L2, ZNF780A, ZNF221, TIA1, BLTP3A, KLF6, TCEAL8, JRK, ADM5, SMAD7, SLC14A1, MYDGF, JUND, GDA, KCNG1, YIF1A, KLF2, MIS18BP1, AEN, PPP1R15B, CRISP3, RNASET2, MMP17, SULT2B1, KLF9, PPP1R15A, PIM1, ZNF670, MIOX, PREX2, GEM, SNX25, JTB, EEIG1, MSMB, FBXO6, KBTBD6, TRPC1, UACA, BTBD19, DUSP1, PORCN
Column: 13287_2026_5187_MOESM7_ESM.csv--Gene

Paper: PMC13670558
